Paper: PMC13504672
Source: Rummagene, which extracts columns of genes from supplementary tables. Genes are given as human symbols even where the study used another organism, and not in the table's order.

Column: v1.xml-TABLE_1-Gene
Genes (15): CCNA2 CCNB1 CDC20 CDC45 CDC6 CDK1 DHCR24 E2F1 ENKUR GAPDH MCM2 MCU ORC1 ORC6 PLK1
